Gene lists read by software from the paper's tables and supplementary files (Rummagene). Names were converted to human gene symbols, whatever the organism studied; row order is not kept.

Genes (14): DRD2, HTR3A, SLC6A3, SLC6A4, HTR2C, CYP2C19, HTR2A, CYP1A2, DRD1, COMT, ABCB1, DRD3, HTR6, DRD4
Column: fphar-09-01049.nxml--Gene
Caption: to 39% in the long term among those with treatment-resistant schizophrenia (Siskind et al., 20**1**)  Positive findings of pharmacogenetic studies of clinical response to clozapineCYP1A2CYP2C19ABCB1DRD1DRD2DRD3DRD4COMTSLC6A3HTR2AHTR2CHTR6HTR3ASLC6A4HTR2A, HTR2C, SLC6A4DRD1, DRD3COMT, HTR1ADRD4, COMT

Paper: PMC6169204
